Source: Rummagene, which extracts columns of genes from supplementary tables. Genes are given as human symbols even where the study used another organism, and not in the table's order.

Genes (16): NRXN1, MET, NF1, TBX1, NLGN4X, FMR1, ADSL, VPS13B, RPL10, DMD, ATRX, CDH10, NLGN3, MACROD2, CACNA1C, UBE3A
Column: v1.xml-Table_3-Gene_Regiona

Paper: PMC3939065
